Source: Rummagene, which extracts columns of genes from supplementary tables. Genes are given as human symbols even where the study used another organism, and not in the table's order.

Genes (5): VTN, APOE, APOA1, C3, PTGDS
Column: Table_3.xlsx-Meningioma_transition_list-Protein_Gene; Table_3.xlsx-Glioma_transition_list-Protein_Gene
Caption: 2 . A final list of these proteins and peptides has been provided in **Supplementary Table 3**  Click here for additional data file

Paper: PMC8162214
